Paper: PMC4156784
Source: Rummagene, which extracts columns of genes from supplementary tables. Genes are given as human symbols even where the study used another organism, and not in the table's order.

Column: 535_2013_895_MOESM2_ESM.xlsx-Sheet1-Primary_Antibody
Caption: Supplementary material 2 (XLSX 55 kb)
Genes (13): ALDOA, COX4I1, G6PD, GAPDH, HIF1A, IDH1, IDH2, KEAP1, LDHA, PKM, SDHA, SDHB, TKT

Column: 535_2013_Article_895.nxml--Unnamed_0
Caption: Finally, statistical analysis was performed to examine the dependencies among HIF-**1**  Dependencies between HIF-1α activation and alteration of glycolytic enzymeHIF1αLDHAPKM2SDHASDHBCOX4-1
Genes (5): COX4I1, LDHA, PKM, SDHA, SDHB
